Paper: PMC11923813
Source: Rummagene, which extracts columns of genes from supplementary tables. Genes are given as human symbols even where the study used another organism, and not in the table's order.

Column: mmc1.xlsx-Table_1B-Supplemental_Table_1B_Subcellular_location_and_cellular_component_analyses_of_unique_and_enriched_proteins_in_the_control_and_ionomycin_group
Genes (180): RAP1B SH3BGRL3 RAB5C S100A8 VASP FABP5 PGM2 RCC2 CORO1C RAB1A TALDO1 PTPA CAPG ILF2 PRKCSH HEBP2 PYCARD CSTB SKAP2 GCA GALM MDH1 PDXK GNPDA1 RNPEP TWF2 EEF1D ASRGL1 BLVRB S100P HSP90AA1 CAT RAB32 PLPBP NSF UBE2I CNN2 AK2 PRKAR1A CACYBP HPRT1 ESYT1 PNP STIP1 DCPS DBI VPS26A LAMTOR5 RAB7A MSN HSPA6 HMGN2 LMNB2 FBP1 S100A4 IQGAP1 PICALM FKBP1A ANXA3 PFN1 WAS TKT NIT2 ARPC4 TYMP BPGM RAB18 S100A12 ILF3 TF RALB PHPT1 GSTP1 BANF1 CA2 TLN1 NPEPPS RAN S100A9 WDR1 NCF1 TPD52L2 ACTR3 MNDA GSTO1 ARPC2 RSU1 ENO1 PPIA LDHB HSP90AB1 BPNT1 CAP1 HSPA8 ARSB ARHGEF1 MAPRE1 ADISSP SERPINB1 DPYD CPPED1 SYNCRIP STK4 EFHD2 LMNB1 RAB11B G6PD SRP14 LCP1 TSN SH3BGRL XRCC6 CASP3 CAPZB ARG1 TSNAX ALDH9A1 ATIC AKR1A1 KCNAB2 GSS UBE2L3 S100A6 S100A11 GOT1 PPIL3 TPM3 PLEK ARHGDIB SPTBN1 LGALS3 STX7 ACAP1 RAB31 GLRX MAPK14 CAPZA1 GBE1 GDI2 ASAH1 APEX1 RAB10 PPP3CA NAGK AIF1 AP1B1 CYRIB NUDT3 SOD1 ARHGDIA NME2 RPIA ANXA1 RAB2A UBE2V1 TMOD3 FLNA ARPC1B DNM2 HDHD2 GNB1 RAB21 HNRNPUL1 CORO1A NME1 GLO1 HSPA1B NUTF2 VCL CDA NAMPT PGAM1 PGM1 VAPA ARPC5 ARHGAP1 ACTN4 OTUB1 SYK ARHGAP25

Column: mmc1.xlsx-Table_1D-Supplemental_Table_1D_Subcellular_location_analysis_of_unique_and_enriched_proteins_in_the_ionomycin_group
Genes (48): RNASE3 NPC2 HBD BPI GALNS GGCT DPP7 HINT1 GGH CHP1 TSG101 MAN2B1 PAXX CREG1 HEXA UBA52 DOCK2 TMA7 LAMP1 GNS ARSA GUSB PSAP ANXA7 PLBD1 SCRN2 LYZ FERMT3 TAGLN2 HEXB MPO CLC BAX CTBS GSR CTSC GRN ANXA2 CTSS MSRA PEBP1 PDCD6 CFP GLOD4 MANBA PRTN3 RNASET2 LAMP2

Column: mmc1.xlsx-Table_1E-Supplemental_Table_1E_Subcellular_location_analysis_of_unique_and_enriched_proteins_in_the_control_group
Genes (187): TBCA PPP5C IDH1 ITIH4 HSPA5 KCTD12 PSMD9 PSME1 NSFL1C PPID FMNL1 GYG1 PKM ADD1 FAM107B VTA1 PDAP1 QDPR CLIC1 EZR USP14 PARK7 YWHAQ ARCN1 MYDGF ALDOC RHOA PABPN1 NUDT5 ACTG2 PABPC1 EHD1 NADK TCEAL3 MLEC MYL12B GABARAP PPP1R7 HMGN1 DDX17 VIM MTAP KHDRBS1 SMAP2 CRKL EML2 LXN DEK HSPE1 ABRACL RAB44 RAB1B LSP1 SRSF2 YWHAZ TUBB4B ADSS2 HNRNPA2B1 RAB24 HNRNPA1 WARS1 UGP2 PTMA PRDX5 NAPRT CLINT1 SEMA4A FDPS OSTF1 RP2 SH3KBP1 PRAM1 RBMX BKGD RAD23B AHCY RCSD1 NHERF1 ACTB PLIN3 PFDN2 PGK1 PTBP1 SERBP1 HNRNPUL2 RTN4 PPP1R12A MACROH2A1 MDH2 PIK3R1 DPYSL2 PRDX2 CAMK2G COPB2 EIF2S3 MYH9 BASP1 RBBP4 PPBP IMPA1 EPS15L1 SNRPD2 CBX3 EVI2B ROCK1 NUDC THRAP3 ACYP1 SUB1 ACTG1 WIPF1 SEMA4B PCBP1 UNC13D KPNB1 PREP TXNL1 ACTN1 ME2 FCN1 CFL1 MAP2K1 EWSR1 NCF4 LSM2 SLK ADH5 GRB2 PADI2 RANBP2 RAB35 HDGF FH SFPQ LSM3 LRRFIP1 USO1 PRKCD ADPRS IQGAP2 ANXA5 ALYREF HCLS1 CANX SEPTIN7 COPA EIF5A PDIA6 RAB11FIP1 TMSB4X APBB1IP SLC4A1 ASL BID HMGB2 JPT1 BLVRA ERO1A SRSF7 LASP1 MYL6 NONO FNBP1 DEF6 PDLIM5 AP2B1 YWHAE EIF6 HNRNPF RAB27A STK10 DPP3 SEPTIN9 ACLY TMPO DBNL ANXA6 TXN ANP32A PLEC STMN1 YWHAB AZU1 CUTA CBR1 RAB8B PRG2

Column: mmc1.xlsx-Table_1F-Supplemental_Table_1F_Subcellular_location_analysis_of_unique_and_enriched_proteins_in_the_PMA_group
Genes (67): OLFM4 SIRPA SERPINA1 CA4 MMP8 CD59 CD101 B2M CD44 ERP44 LTF AOC1 C3 FGG STOM APP SELL OLR1 KRT6B CANT1 DSG1 CHIT1 MMP9 TNFRSF10C LRG1 ICAM3 CD63 CR1 FCAR HP QPCT PECAM1 APOA1 ITGB2 SDCBP ORM2 ADAM10 IGF2R P4HB CLEC4D ANPEP ORM1 CALR ITGAM TIMP1 TCN1 TTR CEACAM8 CRISPLD2 CRISP3 FCGR3B CLEC5A DPEP2 TIMP2 SORL1 PF4 FGL2 SERPINC1 PTX3 MGAM HPX GLG1 CP LILRA3 PTPRC PTPRJ QSOX1

Column: mmc1.xlsx-Table_2A-Supplemental_Table_2A_Unique_proteins_found_in_the_secretome_of_ionomycin-_and_PMA-treated_neutrophils_at_30_and_90_min_respectively
Genes (141): TARS1 SYNCRIP HK1 PPP5C RAC1 VPS26A RAB10 ACYP1 STK4 RAB2A PITPNA GCHFR ARCN1 UBE2D2 UNC13D CTSC TSG101 EIF2S3 AHCY ANXA7 TMA7 HEBP1 PPP6C RAB6A RAB5C COPB2 LHPP DEK PAXX GMPR2 TKFC BUB3 CHP1 WARS1 SEPTIN7 BPGM PYGB HNRNPUL1 LAP3 RAB31 ARHGEF1 STMN1 PPIL3 COPE PIK3R1 CUTA AP3M1 EEF1D DSC1 BPNT1 LAMP2 MOSPD2 SRP9 PDCD10 AP2A1 SAR1A PICALM ACAP2 GM2A DYSF RAB32 AIF1 CBR1 VAPA NSF CDA TCEAL3 SNRPB PLCB2 HINT1 LXN DOCK2 SYK FAM107B BANF1 ME2 SNRPG BAX RANBP3 TYMP PRSS57 DPYD SNRPD1 DDAH2 TATDN1 NUTF2 HSPA6 ARSA MYG1 CORO7 MANBA FUCA1 THYN1 ADK WAS ARSB EIF2S1 PRKAR1A PLPBP HSPA9 NUDT3 GUSB ADA AKR7A2 DPP7 MAPRE1 CLINT1 PCBD1 CACYBP SUB1 TPD52L2 RPA3 GSS PPIL1 UBE2V2 NUDC RANBP2 SRP14 CASP14 SCRN2 PEF1 RAB18 RAB1B CREG1 LYPLA1 UBE2I CYCS ADH5 CTSH PHPT1 DEFA4 RACK1 HSPE1 PPID PFDN5 ATIC ARHGAP1 UFC1 AIFM1 IMPA1 RALB

Column: mmc1.xlsx-Table_2A-Unnamed_1
Genes (105): RAB27A HSP90B1 MAGOH CEACAM1 CXCR2 YWHAH PSMB6 ABRACL MYL1 TMSB10 CYBB PADI2 APEH CLEC12A SEMA4B CD14 APP SEMA4A PSMB5 TUBB4B MMP25 NUCLEOLIN ITM2B RAB44 CFB FCAR KHDRBS1 ERAP1 SASH3 PSMB1 PRDX5 ADSS2 HLA-B MTPN BID CSF2RA FDPS ADAM8 HNRNPUL2 CD101 PCMT1 UGP2 IQGAP2 PPP1R12A PSMB7 ATP6V1B2 ACTG1 PDIA3 PSMB8 CANT1 USP14 HLA-C ADAM10 SRGN JPT1 ITIH4 JAML ATP6V1A PSME2 SIGLEC9 ACLY SPARC CNDP2 CD200R1 LSM8 SLC2A3 EML2 TSPAN14 LY75 AMBP GLG1 ABCA13 CS NCF4 DDX39B PILRA PSMA3 PSMB10 PPP2CA LILRA2 CA4 PDIA6 GMFG IDH1 HPX CLTC ALOX15 NCF2 CYBA F13A1 DDB1 GP1BA A2M MME LILRA6 MGAT5 NIBAN1 PRG2 PRB3 ADGRE3 SUMO2 PF4 ZYX VCP ALYREF

Column: mmc1.xlsx-Table_2B-Supplemental_Table_2B_Volcano_plot_data_of_the_secretome_of_ionomycin-_and_PMA-treated_neutrophils_at_30_and_90_min_respectively
Genes (204): ANXA3 CAT NME1 IQGAP1 GGCT UBA52 PTPRJ GRN SH3BGRL3 MMP8 LDHB GCA RETN STOM GLO1 SPTAN1 CPPED1 GDI2 RAB7A PRTN3 GOT1 CFP GSR HMGB2 PGM2 HEXB FGG HEXA PLXNC1 SERPINA1 PLEK LSP1 SPTBN1 DPEP2 APOA1 B2M RNASET2 APOA2 MDH2 OLR1 NME2 CAPN1 VCL H4C1 QPCT VASP YWHAZ NPM1 FCN1 P4HB S100A9 RNPEP LRG1 DDT HSP90AA1 TAGLN2 CAPZB RAP1B HSP90AB1 CR1 GRB2 ARHGDIA PSAP MYL6 HPRT1 PLAUR GNPDA1 HP S100A8 FKBP1A TCN1 ORM1 ENO1 AKR1A1 ACTR3 YWHAB LCP1 CD59 FERMT3 BKGD S100A12 CHI3L1 BST1 TNFRSF10C MACROH2A1 CRISP3 TLN1 CD177 CD44 TPM3 RPIA WDR1 SOD1 AOC1 PGLYRP1 ANP32A ORM2 ALDH9A1 CTBS ANXA1 LCN2 FLNA CTSS PRKCSH ITGB2 PTPRC SORL1 ARPC1B SH3BGRL SIRPB1 APEX1 CASP3 TSN FABP5 LMAN2 PEBP1 PECAM1 PFN1 S100A4 ICAM3 ANXA11 ARPC4 VIM MMP9 TKT HSPA8 SELL S100A6 PLBD1 YWHAE PGM1 C3 PPIA NAGK CORO1A ANXA5 PRDX3 CANX TF PGK1 MNDA PGAM1 EFHD2 NIT2 S100P FCGR3B ARG1 RAB11B TIMP1 HSPA1B GSTO1 CALR MPO TXNDC17 PAFAH1B1 ARPC2 DBI CAPG ITGAM QSOX1 PTX3 CHIT1 CD33 MAN2B1 PRDX2 LILRA3 NPC2 CAP1 MGAM VNN2 CAPZA1 AK2 GALNS ALAD GGH LMNB2 SIRPA GNS IGF2R ERP44 TIMP2 BPI CP LGALS3 CLIC1 LTF PNP LMNB1 MSN MDH1 ARHGDIB PYCARD CRISPLD2 UBE2L3 GLOD4 LYZ NCF1 PDXK CEACAM8 CAMP GLRX TMOD3 FGL2 FCGR3A

Column: mmc1.xlsx-Table_3A-Unnamed_1
Genes (28): MYH9 ARPC2 SH3BGRL3 MPO HMGB1 CORO1A LCP1 TAGLN2 ACTB MSN PGM1 ALYREF CRISPLD2 ACTBL2 TPM3 SERPINB1 HSP90AA1 GSN LTF VIM CAP1 HNRNPA2B1 PSMA6 HCLS1 FMNL1 PTMA LBR GPI

Column: mmc1.xlsx-Table_3B-Unnamed_1
Genes (134): MYH9 HNRNPK TALDO1 PYCARD PGM1 PRAM1 HCLS1 ARPC1B ROCK2 GRB2 CORO1A GPI HNRNPA3 EML3 S100A8 ARHGAP9 GCLM NUCLEOLIN TPD52L2 FN3KRP SRSF1 HNRNPF EIF3A NEDD8 SRSF3 CNN2 ALDOA RAB11A PSME1 MRE11 ARHGDIA RAB11FIP1 PYGL HNRNPU HMGB2 SVIL FNBP1 RAB3D HP1BP3 NCF2 FAM107B SH3BGRL3 PPP1R12A RAB2A HNRNPA1 CDV3 NCF1 ACTB HMGA1 S100A12 LCP1 SEPTIN6 HNRNPA2B1 EIF4B TMPO SPN HMGB3 FUBP1 FMNL1 ALOX5AP HSPA1A IL16 TBCB TLN1 LRRFIP1 ADD3 CAT APMAP VIM HMGB1 DBNL EZR EEF1D LASP1 SPTAN1 APOBR RAB1B TAGLN2 ALYREF LBR GAPDH PLIN3 DAP ZYX CCDC88B HNRNPH1 TUBB TUBA4A NSFL1C VASP STOM LTF LSP1 FABP5 APBB1IP PTBP1 SERPINB1 HSP90AA1 HDGF SLC2A3 SEPTIN7 RAB1A RAB8A SUB1 PHPT1 CYBA TCEAL3 FAM114A2 MYO1F MNDA ARHGEF1 CAST MPO LMNB1 SERBP1 EEF2 PDAP1 RHOG G6PD S100A4 BIN2 RAB5A PCBP1 TPM3 SSB STMN1 SPTBN1 SRP14 SNX3 CAP1 AIF1 RAB44 MSN DNM2
